Paper: PMC5826570
Gene lists read by software from the paper's tables and supplementary files (Rummagene). Names were converted to human gene symbols, whatever the organism studied; row order is not kept.

Column: v1.xml-Table-GENE
Genes (15): ASXL1, CBLC, DNMT3A, GNAS, GNB1, IDH2, JAK2, KRAS, MYD88, NRAS, PPM1D, SF3B1, SRSF2, TET2, TP53
